Paper: PMC11278020
Gene lists read by software from the paper's tables and supplementary files (Rummagene). Names were converted to human gene symbols, whatever the organism studied; row order is not kept.

Column: main.nxml-Table_1-Gene
Genes (11): DNAH6 DNAH5 DNAH9 DNAH17 DNAH7 DNAH14 DNAH8 DNAH11 DNAH10 DNAH1 DNAH2

Column: mmc2.xlsx-Sheet1-Gene_ensembl
Genes (14): CEP290 DNAH12 INCENP TTC28 DNAH10 HCFC1 CNBD2 HMCN2 ASAP3 TPTE2 ERVW-1 SLC9B1 VCF2 WHRN
